Paper: PMC11781073
Source: Rummagene, which extracts columns of genes from supplementary tables. Genes are given as human symbols even where the study used another organism, and not in the table's order.

Column: 13046_2025_Article_3279.nxml-Table_1-Hallmarks
Genes (11): YBX1, PTBP1, DHX38, SRSF2, SFPQ, PUF60, SF3B4, SF3A2, RBFOX2, SRSF11, SRSF6

Column: 13046_2025_Article_3279.nxml-Table_1-SFs
Genes (18): PICALM, SRSF10, MBD2, CERS2, BCL2L1, IRF1, MKRN1, TP53INP2, HSPA12A, RAD51, PTBP1, MPRIP, SRSF1, RAD52, RELL2, TFRC, CD19, HNRNPK

Column: 13046_2025_Article_3279.nxml-Table_3-Target_gene
Genes (11): MKNK2, BCL2L12, SLAMF6, MDM4, BCL2L1, CD274, ERBB4, GLDC, BAX, ERG, PKM
